Paper: PMC11195051
Source: Rummagene, which extracts columns of genes from supplementary tables. Genes are given as human symbols even where the study used another organism, and not in the table's order.

Column: media-1.docx-3-Gene
Genes (50): ISG15, USP18, IFIT3, OAS3, MT-ND4, DDIT4, MT-ND5, TOMM70, IRF2, DDIT3, CXCL10, IFNB1, MUC7, IFI6, AQP5, OAS2, OAS1, IFI27, IFITM1, MT-ND1, IFIH1, GAPDH, TOMM40, RTP4, NFKBIA, XAF1, STAT1, MX2, OASL, ISG20, TOMM20, ACTB, TOMM7, IFIT2, SP100, TOMM22, MT-CYB, SLC12A2, MX1, IRF3, SLIRP, IFIT1, C2, TRIM5, MT-ND6, IRF7, TLR3, AMY1A, TOMM5, IRF1
